Source: Rummagene, which extracts columns of genes from supplementary tables. Genes are given as human symbols even where the study used another organism, and not in the table's order.

Genes (9): CD38, CD69, CD74, CD86, HCLS1, IL12RB1, IL2RA, ITGA4, SPI1
Column: 12967_2024_5150_MOESM2_ESM.docx-0-HLA-DQA1

Genes (9): BCAT1, CD79A, EIF3A, FCGR2B, ITGB2, MAP3K7, PRKCB, PTPRC, RPS9
Column: 12967_2024_5150_MOESM2_ESM.docx-0-RPL9

Genes (9): DYRK3, FARSA, IMPDH2, LAS1L, MYC, NLRP3, RPA2, SRGN, WAS
Column: 12967_2024_5150_MOESM2_ESM.docx-0-MAP4K1

Genes (9): GNL3, HK2, HNRNPC, NPM1, PPAN, PPRC1, RPL34, RPL6, SLC25A3
Column: 12967_2024_5150_MOESM2_ESM.docx-0-MRTO4

Genes (9): HNRNPA1, RPL14, RPS10, RPS2, RPS3, RPS5, RPS6, RSL1D1, SERBP1
Column: 12967_2024_5150_MOESM2_ESM.docx-0-RPLP0

Paper: PMC11075276
